Gene lists read by software from the paper's tables and supplementary files (Rummagene). Names were converted to human gene symbols, whatever the organism studied; row order is not kept.

Genes (21): CCL3, VEGFA, CD160, CXCL10, IL6, CCL19, IL11, CCL22, CCL17, CD40, IL13, CXCL2, IL15, IL17A, CXCL12, CCL11, CXCL9, CCL5, CD14, CXCL11, IL10
Column: 12276_2024_1303_MOESM1_ESM.pdf-7-Unnamed_1

Paper: PMC11447025
